Paper: PMC10972542
Source: Rummagene, which extracts columns of genes from supplementary tables. Genes are given as human symbols even where the study used another organism, and not in the table's order.

Column: NIHMS1953997-supplement-Supplementary_Material.pdf-5-Table_S3_Retinoic_Acid_Pathway_Genes_Analyzed
Genes (34): CRABP2, CYP26C1, RARA, ALDH1A2, ALDH8A1, ALDH7A1, ALDH1L2, ADH7, ADH6, ADH1C, ALDH3B1, CYP26A1, ADH5, ALDH6A1, ALDH9A1, ALDH3A2, ADH1A, ALDH16A1, CRABP1, ALDH1B1, ADH1B, ADH4, ALDH1A1, ALDH4A1, ALDH5A1, ALDH2, ALDH18A1, RARB, ALDH3A1, ALDH3B2, RBP1, ALDH1A3, ALDH1L1, CYP26B1

Column: NIHMS1953997-supplement-Supplementary_Material.pdf-6-RARG
Genes (19): RDH12, RDH5, RBP2, RXRB, RDH11, RBP7, RDH10, RDH14, RXRA, STRA6, RDH13, RDH16, RDH8, RBP1, RXRG, RBP5, TTR, RBP3, RBP4

Column: NIHMS1953997-supplement-Supplementary_Material.pdf-7-Table_S4_WNT_Pathway_Genes_Analyzed
Genes (11): DVL3, APC, FZD2, CTNNB1, FZD3, DVL2, AXIN2, FZD1, BTRC, DVL1, AXIN1

Column: NIHMS1953997-supplement-Supplementary_Material.pdf-8-FZD4
Genes (14): FZD6, RNF43, FZD9, GSK3B, LRP5, LGR5, LRP6, LGR6, FZD5, ZNRF3, FZD8, FZD10, FZD7, LGR4
